Paper: PMC4303952
Gene lists read by software from the paper's tables and supplementary files (Rummagene). Names were converted to human gene symbols, whatever the organism studied; row order is not kept.

Column: 1471-2164-15-S12-S8-S3.xlsx-set1_r_0_7_rho_0_7-group_name
Caption: gene groups as well as their probest composition could be found in Additional file **3**  Additional file 3Supplementary Table S2. Sets of genes classified according to correlation analysis  Click here for file
Genes (911): BAG1, DDX23, NAA60, KCNQ1, PUM2, GP5, BMAL1, ENPP2, TNIP2, RIPOR2, HTR2A, HNF1A, ACSM5, HS6ST1, STC2, RAP1GDS1, PDIA4, LCK, ANXA11, PAOX, PAX4, RRAD, QTGAL, SDC1, MYO7B, SLC25A44, ATP5PO, TMED9, B2M, TCP11L1, ABI1, ASMT, UBAP2, FKBP11, ADISSP, HRG, SNRPB, SLC26A3, TNFAIP3, ATXN1, UBA7, ADO, ARHGAP25, PNLIPRP1, FZD7, ATP5MC3, OAZ1, CDH2, RCN2, PLA2R1, PDHB, GDI2, PPP1R16B, GPM6A, PGAP2, ITGB8, PGAP3, COL2A1, AMFR, FPR2, LRPPRC, XIAP, FXR2, MAP1B, PIK3IP1, DHX15, AZIN1, RGS11, CCR2, UPK1B, SHFL, ZBTB40, NIPSNAP1, USP1, DCLK1, CASP6, NSUN5, HSPH1, COL11A1, IDH3A, ATP5F1D, SLC2A5, GDPD5, HIVEP2, KNG1, PXDN, SYT1, TRIM62, ADAM7, BSDC1, AQP1, PYROXD1, TMEM87A, SLC37A4, IZUMO4, E2F3, PIERCE1, HMGCR, PDE6D, ZNF576, LONP2, RAD51B, GAK, SIX2, IFFO1, TMX1, BAIAP3, SSRP1, MOBP, PPIB, PLPPR2, ARHGEF40, RBBP9, KITLG, OS9, LAPTM5, IFNGR1, FAM89B, CIRBP, HOXA11, RHOT1, DSC3, RETREG1, CLPTM1, ADSL, KIF3C, STK11, CHMP5, LEPROT, ST6GALNAC4, BCL7A, MTO1, PPIC, PRR14, HLCS, SLC25A30, EIF2B4, ZNF814, SLA, GEMIN4, E2F4, ESRRG, CHEK1, RPS6KB1, STAG1, GFUS, THEMIS2, LHX2, PLEK, RPS9, SGSH, RSRP1, IL4, ALPI, CCL18, FSCN1, NSD3, EHBP1L1, BMP2, SPAG11B, GYG1, RAB26, EBP, ZSCAN12, ANKRD26, PRKCH, NRL, CXCL11, MAPK8, G6PC3, NPAS1, ANXA4, CCT6A, MTM1, GPC4, NSMCE4A, AR, ETFDH, HEATR1, IL17A, ELAVL1, TUBB4B, SRSF9, KDM3B, SBNO2, FGF1, MADD, LY9, SYCP1, FRYL, SERTAD2, DUSP1, LDLRAP1, FASLG, SLC49A3, SSB, MTMR4, COL5A3, MAPKAPK3, MT1F, LAIR1, AKAP17A, UBE2G1, FGF2, SCYL3, AIP, GCLC, SULT2A1, ENO1, EFEMP1, CYTH4, WHRN, SMTN, CRH, SH3BP5, SPAG6, CITED2, NUSAP1, MED13, TFEB, APOA2, CMKLR1, GRK4, IL1R2, BRD1, MAP3K4, RBM39, SPSB3, ITM2B, MYO15B, SYK, GABRA2, C1QBP, BZW1, OMD, AGPAT1, CANT1, GUCA1A, EPPIN, TUBB3, LDB1, TFRC, HRH4, NNT, PAPPA, JAK2, RAB29, MAGED2, NCF4, ACSL1, CXCL8, FTL, ARF1, PPP1R3D, SERPINE1, PTPRJ, FERMT1, CAP1, ZNF22, TNFRSF4, FABP3, OSBPL8, EFR3B, LRRN3, XPO6, ADA, FEN1, DRD3, PPME1, ZMYND10, PSMB4, AGER, LAMTOR5, POT1, SNAP25, ANXA7, MS4A2, RANBP10, FNTA, SYNRG, SORD, CAMK1G, MKRN2, RPS7, HSPA6, CTNND2, UTS2, CRIM1, SETX, MCM5, PLEC, GSAP, DHRS2, GPR153, ENPEP, ZRSR2, RPS20, FANCI, FMR1, TAX1BP3, HNRNPR, RHOD, MAP7D3, ETNK1, IL1RAP, IQCB1, ATP7A, ZNF407, KCTD13, APOA1, POLR2E, SDF4, BBX, MAPK7, RNPS1, ADRB3, ITM2A, DGUOK, RPL24, AZGP1, HDGF, ZNF638, SLC25A11, AGPAT2, ZNF207, KCNK1, RFC5, PPP1R15A, GLRB, LRRC8B, NBL1, ASF1A, KARS1, TADA2A, ZNF410, KCNJ1, ADAMTS7, NEDD9, GNAT1, PPIF, RPS6KA2, NUCB1, PMAIP1, MAPK4, ZNF142, CCNE2, FAIM2, PLAAT1, HERC4, KCNH2, PRKD2, MS4A1, CSDE1, UBC, RTN1, LIMS1, SPG7, ENGASE, SLC17A7, CA4, TLK2, LYPLA1, HSP90AB1, SULT1A2, KHK, RSRC2, BRCA2, PFKL, MAGEB4, OPRL1, MAN1C1, ELF1, VGLL4, HLA-DRA, KIF25, PTPRR, B4GALT5, ERCC1, TCL1A, BNIP3L, TNFRSF21, WNT2B, ARAP1, CELA3A, TRPC3, IRAK3, RNASET2, HCN2, SLC35A3, MYDGF, CD1E, KLK3, POLR3C, TUB, TAT, SRGN, HIGD1A, DCX, CFAP74, CHPF2, AFF3, SIGMAR1, LBP, TKTL1, LTK, SIGLEC1, HMMR, TLX2, RAB15, LRBA, KCTD2, DDOST, BMPR2, NSDHL, PYGO1, ADAM8, DHX30, NKX2-1, PRNP, HPX, ERLIN2, NDUFS8, ADAP1, TDRKH, CYFIP2, CD52, WAS, COIL, P4HB, HOXD1, EEF2, BID, DNAJB1, ARK2N, DIPK1A, STIP1, AP4E1, COL4A1, FXYD2, PEX14, SERPINB1, ALDOA, CSPG5, LILRA1, SNX2, DEGS1, HES2, LAMB1, RAD23A, INPP5D, CACNB3, AKR7A2, LRRC14, COPB1, FCER2, GATM, CORO1B, TRIP11, CLEC4M, FCMR, KLHL7, H2AZ1, LAMB4, R3HDM4, CBX3, HOXB5, ZGPAT, BICRAL, CCNA2, S100A11, FRZB, INPP5B, REX1BD, WBP11, FLOT2, MTRF1L, DYNC2LI1, STRADA, MPO, NFKBIB, LITAF, MCM7, SRSF8, TRPA1, ZBTB35, RRM2, ATP1A2, UTRN, RFC3, ARL6IP4, EDF1, TRAM2, PPP3CC, RYR2, MYH8, UBE2A, CKLF, PON2, SPATA6, SYN2, PACS2, GNLY, LCOR, FOXP3, IFITM1, CPS1, RIOX2, DYNLRB1, TMEM222, TPM4, CHRNA1, YKT6, KLF4, MT1X, CHRNE, HMGN1, OSBPL3, SEC62, KAZALD1, SLC39A6, HRH1, CTBS, HSD17B6, CALHM2, WIPI1, CENPA, GPD1, SAMM50, ICAM2, TRPC6, MUC5B, FAM20B, ZYX, OCRL, ACTB, WARS1, ACTL6B, LILRB2, SCN3B, PPP1R37, HHEX, AKR7A3, GSTM1, SLC27A2, PFDN5, CDH4, CWH43, CDC42EP2, MLANA, HNRNPK, NFRKB, CIAPIN1, BOP1, KPNA2, STMN2, PLPP1, ABR, CAV1, ELOVL1, TXNDC9, IGFBP3, GALNT10, JAG2, DSTN, CSRP2, OSBPL7, RORA, MBD3, CCR1, MYCBP2, PSMF1, LDHB, SEMA4C, LRTM1, PILRA, VSNL1, ISG20, ATRNL1, PLOD2, PPP4R4, ARL6IP5, SSBP2, REEP1, AKR1C2, B3GAT3, TNFAIP6, TMPRSS2, GMDS, IGF2R, POU2F3, NNMT, LILRB1, RAD50, TACC2, AP1S2, IDI1, BCAT1, WDR45, ESPL1, TBX10, RNF13, POFUT1, CRAT, PGRMC1, SLC52A2, CX3CL1, GLRX, PARD6B, HSPD1, SORL1, OR2J2, ITGB6, ALCAM, MTF1, LMF2, B3GALNT1, SPARC, SLC25A6, CCN1, NKIRAS2, RNF126, CDKL5, CXXC1, CCT2, MAPK13, NEFH, RFC2, PRR5, OSBPL1A, CCNI, RUBCNL, LPL, C1orf116, RUNDC3A, GREM1, MTMR7, MAPRE1, MRPS31, OAS1, PRKCB, CAPN9, ACE2, PPP2R5B, VGLL1, RING1, SHISAL1, NET1, SSH1, NCAPG, FUT4, PRKACB, CALCRL, TXN, SOX9, IL21R, TRAK2, CDKAL1, PINK1, SLC38A2, COL18A1, RPA1, NAGA, ITFG2, ITGA6, EVA1B, ZCCHC24, ACOX3, STK10, SLC22A6, CHRNB3, SOCS2, ABRAXAS2, ETS2, AHSG, NCDN, WHR1, INSL3, TP53, TM9SF1, NCK1, PRKG1, SFXN3, TKT, ACSM3, UQCRC2, ETF1, THOC2, CD99, PPP6C, FDFT1, TMEFF1, AOX1, TOR1A, TSPAN3, ZNF460, SLC25A14, SLC9D1, PSMD13, CELSR2, MED18, PHF7, STX12, BAZ1A, GJA4, MAN1B1, BAX, CLN3, ZSCAN32, AGK, STAT3, KCNJ15, RAB3B, ITGBL1, GPX5, ZNF783, PRPF4, ADAM20, CLDN3, PPAT, BRWD1, CHKA, STAB1, TMED7, CALB1, PSD4, UCP2, IDH3G, SCP2, TOP2A, CKAP4, APOC1, OXLD1, ZNF148, GCAT, OAS2, KRT4, MSMB, MME, CLEC4A, ARHGAP19, CCDC40, KCNN3, ABCE1, KLHDC3, STOML1, VAV3, MARCHF7, GCN1, CDC6, CXCR5, SCN11A, GRIN2B, TNFAIP8, ATP6V0C, TMEM231, HAPLN1, FGFR4, MPDZ, PDE3A, ANGPT2, SEL1L3, TAGLN2, CACNA1C, ARF4, NAMPT, NAPA, CASR, RASA3, PGLS, RNASE4, APBA2, HCFC1R1, SLC26A1, ASTN2, C11orf58, WSB2, CAPZA2, DHCR7, DMAC2, KCTD14, CRHR2, GANAB, ZNF395, ANP32B, GTF3A, CBX6, GTF3C1, AVPR2, SEC31A, CCL5, NOS1, PSAP, BTG1, HPCAL1, MCCC2, SEC11A, ABCB11, TRMT61A, BCAM, GPR17, CYP3A7, PSMA7, FNBP1, JARID2, GCDH, NPFF, RPS19, CXCR6, HEATR6, AGTR1, MARK4, KCTD12, FGB, COL6A2, TRRAP, CAP2, PEA15, GRPEL1, TRAPPC4, CEP63, KPLCE, RUNX3, CEP170, CD55, EFR3A, TAPBPL, DMP1, LPAR2, PTGER1, PEG3, CAPRIN1, GPX3, ARHGAP32, TSKS, CPQ, PLAU, FAM107A, MAB21L2, DACH1, FNTB, IL16, NDUFB2, SH3BGRL, PSMD1, COL5A2, MAGOH, TREX1, TBC1D13, COL8A1, GIMAP5, AP1M2, SYT11, ELL, BNIP3, ATP5ME, RASA1, CELSR3, COL1A2, EIF1AY, VPS53, TRIM44, RTN2, IRAG2, RRM1, TRIM24, ZNF318, RASAL2, ADAM23, FOXG1, VCX2, DNAJC9, CYB5B, APRT, MAP3K5, E2F1, DUSP10, IKBKG, P2RX2, MICALL1, M6PR, AMD1, SLC24A3, IL1B, ARMH3, TSPAN4, RAD51D, TRIL, TMEM151B, RPS16, CUL7, TUBA1C, SULT1A1, USP9X, FTH1, ESD, NUDT7, CEACAM21, SLC13A1, GLUD1, BMP8B, DNAJC10, IKBKE, CD7, TGIF2, IRS2, PI3, LTB4R, MC2R, KIF5C, TUBD1, CPE

Column: 1471-2164-15-S12-S8-S3.xlsx-set1_r_0_7_rho_0_7-gene_name
Genes (924): CHEK1, CHRNE, GDI2, RAD51B, FUT4, SOX9, LRRC14, NOS1, HOXD1, BAIAP3, ZGPAT, RNF13, BMPR2, TGIF2, IGF2R, NEFH, ITGB8, PHF7, CA4, IFITM1, ATP7A, FASLG, BSDC1, CKAP4, OCRL, DMP1, PAPPA, FSCN1, HNF1A, ARHGAP19, YKT6, SHISAL1, HERC4, CCT6A, ADAM20, KIF3C, CAPRIN1, REX1BD, FNBP1, SLC49A3, ZNF576, SCN3B, TRMT61A, TMEFF1, GTF3C1, MME, ANXA4, LONP2, PARD6B, RPS9, SIGLEC1, APOA2, ATP5PO, PRKCB, FOXP3, HMGN1, CCDC40, RING1, ESD, ATP6V0C, ANP32B, SEC11A, TNIP2, MAPK4, CRH, TM9SF1, TRIL, MCM5, FAM89B, STAB1, P2RX2, MPO, INPP5B, AQP1, UBE2G1, MAPK7, LAMB1, AIP, CFAP74, RPS6KB1, CLEC4M, ENO1, APBA2, LAMB4, ZNF410, SPAG6, CEP170, ERCC1, SOCS2, B4GALT5, FGB, TNFAIP3, BRCA2, TCP11L1, DUX1, MAN1B1, ZNF142, GCLC, ALCAM, ACTL6B, IRAK3, SLC17A7, SYNRG, PIERCE1, ADISSP, FLOT2, SLC25A44, HDGF, FERMT1, MAPK8, LTB4R, SSH1, TUBB4B, CXCR6, HNRNPK, ADAMTS7, CHRNA1, MAPK13, FCER2, KLK3, SULT2A1, NCAPG, QTGAL, ETNK1, SETX, MUC5B, RIOX2, RSRC2, OR12D3, CCL5, GREM1, ARF1, CSRP2, ARK2N, GATM, GPM6A, PEG3, CDH2, CIRBP, E2F4, MKRN2, ITGBL1, FRZB, MCM7, GPR17, ADO, ACSL1, ITGA6, SEC31A, RRM2, DUSP1, GRIN2B, AR, PMAIP1, PPP2R5B, LAIR1, MYCBP2, CEACAM21, PSMA7, AZGP1, PRR14, GCN1, NAGA, ZCCHC24, ADAM23, TFEB, ST6GALNAC4, ICAM2, IL4, NDUFB2, ZNF318, GRK4, MED18, NBL1, PRKCH, VSNL1, EFR3A, PEA15, SNRPB, EIF2B4, KLHL7, PDE6D, HTR2A, TAGLN2, SPAG11B, RORA, STAT3, SYT1, COL5A2, CXCL8, AOX1, TRAM2, RPS19, ZSCAN12, REEP1, STOML1, CPE, LTK, STK10, KCNJ15, AP1S2, CDKL5, AKR7A3, IL17A, KRT4, RUNX3, PRNP, DUSP10, WHR1, LRRN3, KIF25, RAD51D, ADAP1, MAP3K4, GPR153, COL6A2, SPSB3, CHKA, PABPC1, PLAU, AKAP17A, BCL7A, CASR, GANAB, FNTB, KLHDC3, BTG1, GLRX, CCR2, RFC2, OPRL1, SEC62, LILRB2, CYFIP2, MAPKAPK3, TRRAP, SIX2, OAZ1, KCNJ1, ADSL, TSPAN4, GTF3A, LCK, COL18A1, RASA1, HLCS, ABR, MAN1C1, LDLRAP1, NFKBIB, VAV3, ZNF22, BID, CASP6, SFXN3, TSKS, SLC2A5, ZMYND10, CITED2, HS6ST1, CD7, DYNC2LI1, BMP2, ALDOA, SLC27A2, SRSF8, SEMA4C, ACSM5, PSD4, CD52, FOXG1, ANKRD26, HCFC1R1, DCX, FMR1, KITLG, RUNDC3A, EEF2, ZNF207, ADRB3, CSDE1, RAB15, CPQ, NET1, ARL6IP5, OAS1, AP4E1, COL8A1, SYCP1, CCNI, CACNA1C, RPA1, CRIM1, PSMD13, ITM2A, ITFG2, STMN2, BAZ1A, RASA3, LY9, HSD17B6, CAMK1G, IRS2, PSMF1, NAA60, CELSR3, DHRS2, SMN1, CELA3A, SLC25A11, SIGMAR1, FABP3, RAB29, FZD7, MLANA, ADAM8, OXLD1, ABRAXAS2, CX3CL1, ACTB, MTF1, ZNF814, STRADA, ACOX3, FTH1, PGAP3, TRIM44, KCNQ1, ETFDH, SH3BGRL, DDOST, CAPN9, BCAT1, FXR2, RGS11, PPIC, PTPRR, GDPD5, BRD1, ABCE1, GP5, KLF4, CXCR5, ZNF221, RAD23A, CWH43, ELL, PPIB, GSAP, NRL, GABRA2, RNASET2, HLA-DRA, RAP1GDS1, KHK, CD55, CKLF, CYB5B, ZSCAN32, PLEC, RNF126, PIK3IP1, TNFRSF21, LRRC8B, HOXA11, MS4A2, ADA, JARID2, PNLIPRP1, CALCRL, ABI1, RPS6KA2, VPS53, CENPA, TCL1A, GNLY, NAMPT, SLC26A1, EFR3B, NCDN, STIP1, AMD1, SBNO2, IL16, LPAR2, PRKG1, PPAT, UPK1B, FDFT1, TMEM231, TRIM62, NSUN5, PRKD2, C11orf58, PLEK, IZUMO4, CCL18, CCN1, KCNN3, CD99, HEATR1, WARS1, CCNA2, SLC38A2, LAMTOR5, R3HDM4, PSAP, UBA7, MTM1, ARF4, TRPC6, HOXB5, GLRB, DRD3, MPDZ, NDUFS8, GNAT1, SSBP2, ACE2, ZNF148, NIPSNAP1, RHOT1, LRBA, CXCL11, SNX2, DNAJC9, THEMIS2, TP53, BMP8B, FKBP11, TMEM151B, TBX10, SLC24A3, B3GAT3, PI4KA, NNT, JAK2, POT1, USP1, KNG1, WAS, BNIP3L, TBC1D13, SDC1, TXN, HSP90AB1, RTN2, FNTA, PYROXD1, UBC, LPL, MRPS31, PPP4R4, CCR1, OMD, NNMT, PGRMC1, HSPD1, SLC39A6, LEPROT, TUBA1C, POMZP3, FANCI, OAS2, TACC2, LILRB1, SLC26A3, MAGEB4, CDH4, TXNDC9, TREX1, EBP, IRAG2, BZW1, EFEMP1, LCOR, ENPEP, GJA4, SGSH, PI3, DHX30, ETS2, ENPP2, IL21R, COIL, GYG1, NSDHL, MAGED2, ASTN2, TAT, IL1R2, LITAF, LIMS1, PGAP2, DSTN, FPR2, UBAP2, INPP5D, CLN3, MS4A1, MYO7B, ITM2B, PACS2, HSPH1, TMEM87A, RRM1, UTS2, MARK4, CORO1B, CEP63, MYDGF, MTMR7, TADA2A, ATP5F1D, PAX4, SLC37A4, CHPF2, LAPTM5, CRAT, SLC35A3, GPC4, STAG1, SLC25A6, ATP5ME, CXXC1, COL2A1, STC2, RAB3B, TMED9, ZNF407, ZBTB35, ADAM7, RASAL2, GUCA1A, PILRA, KCTD14, IQCB1, KCNH2, PPIF, NAPA, OSBPL7, RNPS1, DEGS1, LILRA1, ANXA7, LRPPRC, GRPEL1, CUL7, CLDN3, GLUD1, TRAK2, GCAT, SPARC, IDI1, LBP, FAM20B, UQCRC2, NPFF, PRKACB, AGPAT2, ALPI, SLC25A14, PPP1R37, TMX1, OR2J2, FRYL, DMAC2, ZNF783, USP9X, DGUOK, IDH3G, CELSR2, PRPF4, RPS16, CLEC4A, B3GALNT1, SERPINE1, KPNA2, XIAP, ZNF395, AHSG, ZBTB40, RAD50, DNAJC10, SCYL3, HIVEP2, GAK, TRPA1, DCLK1, FXYD2, PAOX, TSPAN3, RYR2, PPP1R3D, ATP1A2, SLC52A2, NUDT7, TKTL1, TAX1BP3, CAP1, CTBS, C1orf116, ABCB11, B2M, SERPINB1, ZYX, ARAP1, PLPPR2, HEATR6, INSL3, FGF1, MTMR4, RFC5, BICRAL, KCNK1, SAMM50, BMAL1, ARMH3, CANT1, CAP2, PSMB4, MTRF1L, RBBP9, CDC6, MC2R, NXF2, PEX14, SLC13A1, VCX2, HIGD1A, ARHGAP25, ETF1, RANBP10, PPP1R16B, WHRN, ARL6IP4, PLAAT1, EHBP1L1, TLK2, GALNT10, CPS1, ASMT, GMDS, CCNE2, MT1X, PLOD2, IKBKE, AFF3, LDHB, TRIP11, S100A11, HPCAL1, RUBCNL, HNRNPR, DACH1, TLX2, DHCR7, PFDN5, FGF2, OBP2A, TMPRSS2, ZRSR2, UTRN, SHFL, POFUT1, LRTM1, NFRKB, RPL24, OSBPL1A, COL11A1, RAB26, AGK, MYO15B, P4HB, KPLCE, PLPP1, LMF2, MARCHF7, RBM39, TNFRSF4, MADD, ITIH4, IDH3A, MAGOH, HSPA6, ACSM3, HPX, ELOVL1, SLA, ARHGEF40, CYP3A7, CD1E, CACNB3, KCTD7, MAP7D3, HRG, CIAPIN1, HRH1, THOC2, CHMP5, SCP2, COL1A2, NUCB1, WNT2B, ISG20, SPATA6, ZNF460, FGFR4, TUBB3, BAG1, RNASE4, STK11, IFNGR1, TNFAIP8, ESPL1, SRGN, MYH8, CDKAL1, AGTR1, RIPOR2, ELAVL1, ATRNL1, GCDH, COPB1, NUSAP1, SLC25A30, APOC1, KIF5C, KARS1, CALB1, DDX23, NSD3, MT1F, PFKL, SRSF9, VGLL1, DIPK1A, ATP5MC3, UBE2A, TUB, LYPLA1, IKBKG, M6PR, RCN2, PSMD1, WDR45, WBP11, SMTN, LHX2, ERLIN2, TOP2A, TKT, IL1B, HAPLN1, IL1RAP, KCTD2, ATXN1, SULT1A2, FAIM2, ESRRG, CALHM2, MAB21L2, ARHGAP32, PPP1R15A, MOBP, H4C11, H2AZ1, AZIN1, PLA2R1, PPME1, TAPBPL, TDRKH, AMFR, ZNF638, HES2, PON2, SLC9D1, GSTM1, PTPRJ, KDM3B, HHEX, PDHB, ANGPT2, AP1M2, SSB, NEDD9, EPPIN, STX12, PRR5, MICALL1, ELF1, C1QBP, PXDN, TRIM24, CAV1, GPX3, EIF1AY, CLPTM1, SLC22A6, DNAJB1, NSMCE4A, GPD1, SNAP25, RPS7, RRAD, RPS20, PDE3A, OR1E1, POU2F3, RSRP1, NPAS1, BNIP3, CAPZA2, SYN2, DYNLRB1, BCAM, KCTD13, E2F1, CTNND2, SYK, APOA1, SCN11A, TOR1A, CBX3, TMEM222, RETREG1, TUBD1, BRWD1, FTL, PUM2, COL4A1, PYGO1, SSRP1, NKX2-1, KAZALD1, BOP1, BAX, PTGER1, CBX6, IFFO1, AKR1C2, SPG7, DSC3, CHRNB3, ANXA11, PPP6C, E2F3, HMGCR, NCK1, MAPRE1, VGLL4, MSMB, G6PC3, CDC42EP2, FCMR, PPP3CC, POLR3C, TRPC3, MAP3K5, KCTD12, BBX, GIMAP5, TNFAIP6, PINK1, UCP2, SORL1, HMMR, LDB1, CYTH4, JAG2, EDF1, GPX5, FAM107A, TMED7, EVA1B, AKR7A2, PGLS, CCT2, OS9, CMKLR1, RHOD, IGFBP3, GFUS, RFC3, NCF4, SDF4, NKIRAS2, DHX15, POLR2E, ASF1A, SULT1A1, AGER, WIPI1, MED13, MTO1, TPM4, ITGB6, TRAPPC4, ENGASE, HCN2, GEMIN4, FEN1, OSBPL3, PDIA4, TFRC, XPO6, COL5A3, SERTAD2, HRH4, MCCC2, AGPAT1, SH3BP5, SORD, MAP1B, RTN1, SEL1L3, SYT11, APRT, MBD3, OSBPL8, CSPG5, WSB2, AVPR2, CRHR2

Column: 1471-2164-15-S12-S8-S3.xlsx-set2_r_0_7_rho_0_3-group_name; 1471-2164-15-S12-S8-S3.xlsx-set2_r_0_7_rho_0_3-gene_name
Genes (10): XPO7, SIAH1, ZBTB20, PRELP, PTAFR, FXYD3, DAPK1, ADGRG1, GAS1, ACAP1

Column: 1471-2164-15-S12-S8-S3.xlsx-set3_r_0_3_rho_0_7-group_name
Genes (79): MEX3D, AREG, BICC1, PNLIPRP2, MATN1, POU4F1, PON1, CDC25A, GAL, RADX, HPCAL4, FCN2, ALDH3B2, IL11, PPP5C, ZNF821, SETD4, DLX2, F12, GRM5, IQCE, RBMXL2, NPR3, SLC15A2, ELF5, KCNJ4, ADAMTS8, OTULINL, PTGDR, DOP1B, ABCC8, VWA5A, PPFIA3, TTC12, PKP1, CYP2C8, RPAIN, SIM2, USP2, SLIT1, SPPL2B, LCAT, RAD54B, PYY, ARHGAP28, ZNF473, DNAI2, SLC7A4, BMP6, RNF17, PLCB2, TOP3B, FOXE1, ITGAM, SPAST, SNX11, EVC, GRIN2C, PLAGL2, VAMP5, RS1, WASL, ADGRA2, PGAP1, CSF2, RIF1, EPO, PHLDA2, LILRA5, BLK, ATF6, ATPAF2, OAZ3, CRISP1, MUC7, WNT5A, HSD3B1, HTR3A, ROR1

Column: 1471-2164-15-S12-S8-S3.xlsx-set3_r_0_3_rho_0_7-gene_name
Genes (80): LILRA5, WASL, USP2, CDC25A, PTGDR, SPAST, PON1, CRISP1, IL11, NPR3, POU4F1, CYP2C8, IQCE, RAD54B, RNF17, ZNF473, PNLIPRP2, VAMP5, ABCC8, BLK, TTC12, F12, GRM5, EVC, SLC7A4, OAZ3, FCGR1A, FOXE1, CSF2, RIF1, GAL, RADX, KCNJ4, BMP6, OTULINL, SIM2, DLX2, PKP1, MEX3D, WNT5A, SLIT1, PHLDA2, ITGAM, ZNF821, ALDH3B2, RS1, TOP3B, ROR1, FCN2, ATPAF2, SNX11, VWA5A, ADAMTS8, ATF6, PPFIA3, PGAP1, SETD4, PLAGL2, ELF5, SLC15A2, ADGRA2, DOP1B, RPAIN, AREG, HTR3A, PYY, BICC1, HPCAL4, GRIN2C, PLCB2, SPPL2B, RBMXL2, EPO, DNAI2, MATN1, HSD3B1, PPP5C, LCAT, ARHGAP28, MUC7

Column: 1471-2164-15-S12-S8-S3.xlsx-set4_r_0_3_rho_0_3-group_name
Genes (179): CREB3L1, DNAAF1, SNX4, PTPRA, NUP214, NOP56, DYNC1LI2, POGZ, SMAD1, LMAN2, RAB6B, EPHB4, REEP5, AKAP11, ATP9A, CFDP1, HSPA12A, GSTA1, XRCC6, PBRM1, TRIP6, SDHB, NCKAP1, PCGF3, VPS13C, PPP1R12B, GLUD2, CFB, PSMC2, CSNK1E, GON4L, SPATS2L, SYNM, ZNF384, PLXNA1, ATRN, TRAF3, PIK3C3, KAT6A, TCF12, CGGBP1, MGAT3, PHLPP1, CIAO1, FAM162A, KANK2, PPM1A, ATG3, ZC3H13, PTPRO, LPP, PFDN4, SGCB, PNO1, NUP54, HEPH, SNRNP200, HBP1, RNASE1, EMC3, ARHGEF10, SUN1, RRP1B, SLC30A5, ROCK2, SMC1A, ACAA2, PLIN2, METTL5, ST7, TEK, VCL, DCTN2, PDAP1, PGF, PLXNB2, SPRY4, EIF2AK2, NPRL2, KRT8, EIF4G2, SMYD2, ACACA, SORT1, STX2, ZNF277, REST, FASN, HNF1B, C1QL1, SC5D, UBXN1, MRE11, FDPS, ZNF419, EIF3F, MRPS14, FOLR1, PPP2CB, PEX5, YTHDC1, MYL6, RSU1, KLHL9, WWP1, LIMD1, SOX15, PSMD5, CLTC, USP48, CEACAM5, MYL10, TFG, ALDH1B1, PPP3CB, L1CAM, ELOC, TBC1D8, TYMS, F11R, CRCP, TCTN3, MYO10, RPL23, PLLP, LRRC41, RAPGEF3, IFT122, TMEM70, BRD8, PANK3, CRTC1, RXYLT1, PER2, RNMT, PIK3CB, ANAPC13, CREBBP, NUP88, NDUFA5, FOXJ3, MZT2B, CCSER2, TUBGCP3, NSL1, SF3B3, ZBTB1, UBR4, THOC5, ACTA2, TUBGCP4, EHBP1, RIPK2, SYNE1, LRRC23, FUT7, MSRB2, INSR, MT1G, TUT4, ERGIC3, R3HDM1, SMOX, NOTCH3, HNRNPM, CCT8, SNAPC5, NGDN, SRI, C2orf68, DESI1, RPL27A, ERBB3, PRPF18, FAM234B, NOVA1, PRKCSH, LARP4, ELP1

Column: 1471-2164-15-S12-S8-S3.xlsx-set4_r_0_3_rho_0_3-gene_name
Genes (182): YTHDC1, SYNM, THOC5, CFDP1, PPP2CB, BRD8, LIMD1, CCT8, PSMC2, ROCK2, NGDN, REEP5, CGGBP1, SUN1, NDUFA5, PER2, PDAP1, TCF12, INSR, FAM234B, NOTCH3, RIPK2, ZNF384, SOX15, LRRC41, SPRY4, LPP, PHLPP1, PRPF18, METTL5, RRP1B, LRRC23, ACTA2, CLTC, RNMT, PEX5, ELP1, LMAN2, CIAO1, SMYD2, EHBP1, USP48, SDHB, ATP9A, C1QL1, F11R, CCSER2, ST7, POGZ, NOVA1, IFT122, MGAT3, CRCP, PIK3CB, RNASE1, KANK2, ERBB3, GLUD2, MT1G, EIF4G2, CEACAM5, FDPS, KRT8, PLIN2, SNX4, TEK, PIK3C3, SF3B3, TCTN3, SMC1A, WWP1, RAB6B, R3HDM1, DYNC1LI2, SORT1, DCTN2, FASN, ZNF419, MYL10, TUBGCP3, ERGIC3, AKAP11, SMOX, PLLP, HNF1B, RXYLT1, ANAPC13, NUP54, PCGF3, C2orf68, L1CAM, CREB3L1, MRPS14, SMAD1, SYNE1, FOLR1, NCKAP1, STX2, PLXNA1, ACACA, SGCB, PPP3CB, PFDN4, TFG, ACAA2, VCL, UBXN1, GON4L, SRI, KAT6A, TMEM70, PGF, EIF2AK2, TBC1D8, HNRNPM, ARHGEF10, PRKCSH, UBR4, SPATS2L, EIF3F, CREBBP, EMC3, SLC30A5, GSTA1, PNO1, TMEM183A, TRAF3, NUP88, FAM162A, LARP4, FOXJ3, PANK3, ATRN, PLXNB2, SC5D, ATG3, NPRL2, HBP1, ABHD14A, PPP1R12B, ELOC, SNAPC5, MYL6, DESI1, CRTC1, NOP56, XRCC6, MYO10, KLHL9, TRIP6, DNAAF1, EPHB4, PTPRA, TYMS, ZC3H13, NSL1, CSNK1E, RAPGEF3, MZT2B, NUP214, PTPRO, ALDH1B1, VPS13C, PSMD5, RPL23, MRE11, SNRNP200, PPM1A, PBRM1, ZBTB1, RPL27A, TUBGCP4, FUT7, TUT4, REST, HSPA12A, RSU1, ZNF277, HEPH, CFB, MSRB2, GABBR1

Column: 1471-2164-15-S12-S8-S4.xlsx-100_green-group_name; 1471-2164-15-S12-S8-S4.xlsx-100_green-gene_name
Caption: same quality of the comprising probes as assessed by classification of Nurtdinov et al. [2**4**]  Additional file 4Supplementary Table S3. A list of one color probes genes  Click here for file
Genes (293): RSU1, DPYSL3, PPP3CB, SCYL3, PDE8A, SNRNP70, IL21R, SPATS2L, PNMA2, NDST1, R3HDM4, THEMIS2, PPP1R3D, NPHP4, GOLGA1, MDFIC, ARHGAP32, FLRT2, COL11A2, MAP4K4, B3GALT2, TADA3, KCNJ3, NEDD9, STX12, FGA, CPSF6, FASTKD2, HOXA11, EFEMP2, FMO3, EBP, MEF2D, CCNI, PSMD13, MTMR8, BSDC1, WT1, DHCR7, DIP2C, CLDN3, TPP2, RC3H2, FMO5, PCDH1, MYCBP2, ZBTB40, ADGRA2, RNF8, PACS2, CAPN2, RALB, DELE1, PFDN6, KHK, KALRN, SIPA1L3, GRPEL1, PRNP, POU2F3, MAP3K4, TBC1D9, AXL, ZNF318, PPP2R5D, ASB1, MBTPS1, B4GALT5, TBC1D13, RFC3, CNOT3, JADE2, HPX, SLC7A4, COL8A2, POLQ, ADCY3, RASA1, SHFL, SHB, CEACAM21, SNX27, CAV1, TFEB, CCNF, NRIP1, EFS, CENPI, CIAO1, TSSK2, DEPP1, DYNLRB1, PEA15, ADGRG1, MED1, EPN2, IFFO1, CD93, TCL1A, SEPTIN4, KDM5A, RTF1, TREX1, ADRA1D, TSKS, IDH3G, ALCAM, SLC2A1, UBOX5, EPO, PHKA2, PPP1R12B, IL33R, INSR, PLXNA1, STK11, TRAK2, HSPG2, MLLT3, MC2R, TFRC, PIK3IP1, CRH, EPB41L2, DRD3, KCNJ4, ESRRG, TRPA1, HMGCR, RPS6KA2, NRXN2, DALRD3, HDDC2, KDM4C, CTIF, GSAP, RUSF1, ING4, TELO2, MTF1, TUB, RALGAPB, FZD1, SLC25A44, ATP2C2, DBP, NPFF, PIP4K2B, LTBP1, PLAA, RAB22A, CD200, KAT8, UBAP2, OAZ2, HTATSF1, MAGT1, PRKAR1B, RALGDS, DMWD, C6orf120, EPB41L4B, TMEM47, AHSG, ZBTB14, SPATA2, NEMP1, EP400, NOS1, DCAF1, ABLIM1, SYN2, OS9, SETX, SPARC, SH2B1, E2F1, TRRAP, SYNJ1, UBE2A, PRDM4, POLR2L, RASSF7, CXCL12, VGLL4, SLC25A12, MAN2A2, TULP3, ALDH5A1, GPSM2, ANGEL1, TM9SF1, TLN2, CSPG4, FUT4, SOX10, TMEM151B, TFPI2, OMD, SCN2B, PLCB2, CABIN1, TOMM70, DUS2, ATXN1, RYR2, DCAKD, ADAM20, TUT4, QTGAL, GPER1, OSBP, LPL, LITAF, ST8SIA3, FOXJ3, GAK, IL2RA, ADRB3, PHC3, BMPR2, MMP19, ARHGAP19, SMARCC2, HSPA12A, TLX2, ADORA1, BRF2, HMCES, SDHAF1, INTS7, DUSP10, SGSH, DUS4L, CDH1, CXCR6, RHO, GTF3C1, C11orf24, KCNH2, GPX5, CCN1, TIAM1, ZBTB18, HTR2A, BAG5, SECISBP2L, DNAJB5, ADGRB3, ENC1, MS4A2, GSS, CERS6, GUCY1B1, NIBAN1, GAS1, CLCC1, MUSK, PHF1, BLK, AKAP6, PLA2G5, TNFRSF11B, SPHK2, FRYL, GPR4, PXDN, PPM1A, NLE1, DLX2, DUSP1, PEX14, DNAH9, BRD4, RAP1GAP, E2F4, ZCCHC24, LRRN3, SLC38A2, ASTN2, CD1E, PFKFB2, MARK3, ARMH3, PPP1R16B, DLX4, IRF5, PER1, TBC1D4, NPR1, DCX, EIF4G2, PRKCB

Column: 1471-2164-15-S12-S8-S4.xlsx-100_red-group_name; 1471-2164-15-S12-S8-S4.xlsx-100_red-gene_name
Caption: same quality of the comprising probes as assessed by classification of Nurtdinov et al. [2**4**]  Additional file 4Supplementary Table S3. A list of one color probes genes  Click here for file
Genes (16): ROCK1, RBM12, IKBKG, LSM12, RPA1, KRT8, BZW1, DND1, RPS7, HMGN1, TXNRD3, TMED7, HSPD1, PRR5, AKAP17A, IL9R
